Gene lists read by software from the paper's tables and supplementary files (Rummagene). Names were converted to human gene symbols, whatever the organism studied; row order is not kept.

Genes (5): C2, C6, C5, C3, C4A
Column: rsos.231471.nxml-Table_3-colony_identity; rsos.231471.nxml-Table_4-colony_ID
Caption: 37 mg ml−1 and an average sugar concentration of 0.17 g ml−1 of sugar (**table 4**)  Sugar and protein concentration of raw crop regurgitateC1C2C3C4C5C6

Paper: PMC10731321
